Source: Rummagene, which extracts columns of genes from supplementary tables. Genes are given as human symbols even where the study used another organism, and not in the table's order.

Genes (1384): WBP1, DYNC1LI1, SZRD1, PLAC8, FBH1, NF1, NTNG2, SLC25A24, RIGI, CCDC138, MVB12B, SLC46A2, BRICD5, HPS3, PROS1, CYP2J2, HOXB2, MERTK, AP2A2, MMP23B, FBXL15, TOMM40L, TARS3, R3HCC1, PRKAB2, DZIP1L, HAPLN2, DGKQ, ZNF286A, KLHL14, PUM2, DKC1, HERC5, CXCR4, MAB21L1, WDR1, TRMT11, PLEKHM2, HTATIP2, RP9, RBM48, SCPEP1, WDR54, ECT2, PPP1R14A, NDRG1, ZNF571, ST3GAL2, RAB27B, SKIC3, ZBTB45, SMAD2, PHB1, LAPTM4A, RTF2, SASS6, SQLE, MYL12B, GNA14, CBS, CEND1, SLC68A1, MED8, ORC4, SUOX, TOP1, TLR4, SERINC1, SIDT1, DOCK7, EXOC3, CHD8, ZNF239, TGM3, MPHOSPH6, GNG11, ARL6IP1, RPL39, AMMECR1L, RING1, GTF2H5, HAL, CX3CR1, ZDHHC13, MYL12A, PRDM11, METTL3, TINF2, INTS10, IGSF8, CENPK, NAT9, WRN, TSC2, MTG1, TRIM23, PTPN4, DNAJC8, POLR3GL, ERAP1, ARG1, MACIR, HENMT1, CD8B, BCLAF3, NRGN, KCNMB4, BACE2, USP12, FBXO34, PRPF40A, LATS2, VRK1, CARD9, FAM168B, ZNF761, COPB1, RNF213, SERTAD2, ZRSR2, HNRNPAB, SETDB1, TP53RK, NUDT16, TRAM2, ZNF443, PISD, CRY1, ZNF442, RPL6, SLC25A23, ADAMTSL4, SPPL2B, VMP1, SHFL, OR2T6, S100A10, ATP1B2, CASP14, MMUT, TLN1, DCUN1D1, RNPEP, SPHK2, SPA17, MRPS17, B4GAT1, KLF1, MAU2, TPK1, CHD9, PUM3, RUVBL1, TMUB2, RMI1, RPA3, C8orf76, RFX3, DOK2, ADAM23, CIDEC, URM1, ICOS, USB1, ADGRE3, RASSF2, USP34, TRNAU1AP, MKKS, DCTN6, H3-5, CWC25, SLC25A40, STUM, REXO1, CDS2, RHBDD3, PPM1K, ANKRD54, TRPA1, LRRC46, GREM1, NETO2, HSP90B1, PPHLN1, VAV1, UBC, NFE2L3, RNF168, CDA, LRRC26, BTG1, GSK3B, AKAP3, CLEC1A, TPMT, TMEM192, SULF2, MSL3, ZC3H3, GLT8D1, OAF, RNF150, FHIP1B, TTC39B, GNB1L, FAM117B, SMU1, ORAI1, C8orf82, VHL, LDLRAP1, ASAH1, SLC27A1, RAB35, SMIM7, VIPAS39, VPS18, ARID5A, SCAP, CAMSAP2, ZNF606, SARAF, CREB5, INTS6, YWHAQ, PNPO, SEMA4G, STK11, EIF4B, AGPAT3, PDCD2, TIMM8B, PTPN6, C1QTNF6, MRPS10, ALDOA, IDH3A, WDFY3, ZYX, ABITRAM, ELOF1, MTCL2, TMEM144, DCUN1D3, LARP4, LRRN1, ZNF775, HECA, DYNLL1, GRB14, PCID2, MAD2L1BP, RELA, CYBRD1, SDHAF4, C5orf15, ZSCAN32, SLC5A9, ZNF276, CMTM1, SH3GLB1, CYTIP, ZBTB7A, PUSL1, PPM1B, GPD2, NAIF1, CR1, ROGDI, FKBP5, TMEM51, SNRPA1, IGDCC3, CCDC167, RPL34, RCN3, PDPK1, PF4V1, CACNB4, REPS2, DTD1, PALD1, OR4C45, ZNF81, ST8SIA4, COMT, ZNF629, DCAF13, TXK, TRAF1, NUP160, MCM8, XXYLT1, MIPEP, DNPEP, RPF2, ALG9, MUL1, TYK2, DORIP1, ARHGAP19, TMEM185A, DHX34, ANKMY1, MFF, ENO3, DNAJB9, HEG1, INO80, MMP9, GMEB1, QTGAL, CERT1, MEF2C, XRN1, XPR1, CMTM8, ZNF787, SLC66A3, AMY2B, GBA2, SMIM45, HIRA, CCDC47, ZNF594, ERBIN, ISYNA1, P3H1, RAP2B, VPS45, HFE, MACROH2A1, EEF1AKMT2, AMZ2, DENND2D, TERF1, NPC2, HOXA1, NMT1, BMF, SMS, LPCAT4, RCN2, GGH, MTERF4, LILRA4, PYGL, RPN1, WDR44, RAC2, PLEKHA7, BANP, LONRF3, DCAF12, CHST11, ZBTB17, DACT3, ELMO1, ITM2A, GGA2, ADRA2B, IRF5, CLEC4A, CMTR2, RALA, CLIP2, CYP2E1, GON7, USP33, WDR49, LILRA6, UTP25, ZMYM2, OPLAH, F3, CHRNA10, CD69, IRS2, ATG16L2, ANG, UQCRQ, RNF167, TTC7B, CASS4, P4HTM, SRSF10, TBC1D24, RELT, PMPCA, C1orf54, UBAC1, MRPL2, MAP4, POLR1C, VAPA, NBPF3, RIMOC1, ZC3H10, IGFBP3, MAP3K4, HNRNPA1L2, TECPR1, HEXIM2, CYB5D1, MGMT, SRCIN1, HMGB2, DDX39A, MCRS1, GTF3C1, GGPS1, INF2, SH3BGR, COL11A2, PXMP2, ARHGEF11, THEMIS2, CIAO3, DUS4L, WDR11, ZYG11B, THOC5, EIF1, TAF9B, EXOC7, CCDC107, SUPT5H, KCTD7, DSTYK, PAQR8, COIL, PCYT1A, RAB6B, DCAF5, CLIP4, LYRM2, METTL23, EMC6, ACYP1, SLC27A4, TSEN54, GHRL, UBAC2, UTP18, ALAS1, PROP1, PDE6B, B2M, NIPSNAP1, TOP2B, RABL6, MS4A2, TPCN2, DPM1, ALG2, PLAAT1, ZBTB44, ATP6V1B2, TMEM50B, CLDN5, SEC22B, POLR3F, PRKCD, CLASP2, FCGR3B, PCSK7, PTPRN2, MPEG1, ARHGEF5, KLHL9, TUBG2, DLG5, MCM5, ZNF165, PALB2, GYPC, GOLGA2, FAM117A, LIPA, GPBP1, ARFIP2, CASP9, NCAPG, CCDC9, XPA, MRTFB, HK3, SLC2A11, CTSG, NEK3, LRATD2, ZNF526, MRPS22, PIGC, HDIP1, ICAM2, PBX4, PRPF39, ZBED4, SBF1, CORO2A, ACTG1, ACO2, U2AF2, CHCHD6, ZCCHC9, COMMD5, CASTOR1, CDC42EP2, TMEM143, CHST1, PRR5-ARHGAP8, CSTB, C19orf53, RNFT1, SNX21, GTF2IRD2, IL1R1, SPTA1, DOCK10, LYPLA2, ECT2L, SPTBN2, COX8A, DNAJA2, SF3A2, PPIL3, TNFRSF13C, AKAP1, POPDC2, PICK1, CHPF2, SDHAF1, SHB, RWDD4, APPL1, MEOX1, HERC6, TMPO, CLK1, PLEKHO1, SLC50A1, NICN1, BSCL2, TSG101, DNAJC30, SV2B, ITFG2, IGFBPL1, METTL5, SEMA4F, GRINA, TSR3, ING4, ZNF22, DHX30, ABR, UGCG, ADIPOQ, VWCE, ATP2B1, UCKL1, CRISP2, ABHD15, CHLSN, CELF6, SNF8, PTP4A1, PUM1, KLKB1, NAXD, CNN3, EPC2, ATP6V1G2, INPP1, LIF, SOFU1, C9orf85, STK39, NECAP1, BARD1, RBIS, YIPF2, AP2A1, KIF2C, RORC, MGAT4A, TGIF2, HLCS, KIAA1586, EOGT, GALNT3, CLIP3, TMED1, PPIAL4A, BTNL8, YIPF1, GATA2, DCPH1, CCL3L3, TMEM273, GSTO1, TBC1D13, BBC3, NUP133, ARFGAP1, ZBED11, ADI1, PLEKHA1, SAMD11, GMPPA, FFAR3, SEC23IP, JUP, FBXO21, BUB1B, TNFRSF9, SLC8A1, APOL3, SCAMP3, CNNM3, MTHFS, MSH5, MILR1, PCDH9, DCAF6, PTPA, GADD45A, OTUB2, SLC15A4, FDXR, ZMYM6, CAMKMT, TNFAIP2, NR2F6, TBX19, MRPS33, SUSD1, MRPS28, ATP5MC1, TRIM21, GTSE1, ZNF143, ZNF8, SRGN, RNF126, SRFBP1, ZNF160, LRRC47, DNM3, LGALS9C, RPS14, FCGR2B, H2AC25, POLR2H, ATP5MJ, RIMS4, ADAMTS1, GBP1, KIF27, CA1, ATP8B2, AEBP1, RNF5, TRAPPC6B, TRIM3, CATSPERE, CES4A, UBE2E2, RAD54B, SCRT1, HABP4, ST6GALNAC2, ENDOD1, PHOSPHO2, BRD10, EIF3J, MED26, C6orf163, RHBDD1, DHRS7B, NDUFB10, SACM1L, C3orf38, HAND2, RDM1, CRYL1, PRR5, MTFR1, PDXK, FOXK1, UBA52, USP51, EEF2K, TCEAL2, C1QL2, FXYD2, CAPN3, ELAC1, PCSK4, GATA1, GTF3C4, CFH, EFCAB12, MEGF10, SENP6, ALKBH1, TXNDC5, VPS29, ERCC6L2, ZBTB47, LRRC56, SRRM1, NIPSNAP2, SH3BP5L, DNA2, TIMCC, SRSF3, JUN, HNRNPD, WRAP53, WASHC4, MAP1LC3C, TWF1, ANXA6, AGFG2, SLC35C1, PON2, B4GALT2, CDH24, DNAJC4, MCL1, MYO5A, DDX17, LYPLA1, MSI2, COX7C, SMPD3, RPL32, AHI1, EXOSC10, SBF2, HES4, ZMIZ1, RNPS1, CCDC102A, GAS7, AP5S1, LTK, LARGE1, ATP5PD, CPED1, HRAS, CALR, HEMK2, ROPN1L, POLE2, UBA1, TSPY1, FBXO15, NDN, TOR1AIP2, SLC39A7, TTC13, PMEPA1, MSANTD3, ARPP19, MRPS23, GIMAP7, HSP90AA1, CYP26A1, RPS15A, DAPK1, RIOX2, TNIP3, RAB12, RRP12, SERGEF, UNC50, TNS3, LITAF, DSE, COBLL1, SLC45A3, TPP2, H2AC18, EPM2A, METTL15, MALT1, FAM193A, TARP, ZBTB3, MCCC1, PPP1R21, NAPSA, HSPE1, EDEM1, CRCP, FCN1, RPLP0, VCP, SERPINE2, PELI2, ZNF37A, PPIE, COL5A1, NSMCE4A, DIS3L2, METTL17, STIM1, HEATR3, IL15, ANAPC16, DAAM1, STAT3, OLFM1, PRUNE1, HIC1, ADAM2, TRIB1, MN1, PRPF6, CDC20, MBD6, SLC31A1, TIMM10, BTNL3, ROBO3, SLC22A15, YPEL5, EMSY, WDR89, ZNF786, PAG1, WLS, CCDC88A, PGAP6, LAPTM4B, INPP5K, CPSF1, CD40, HARS1, STX12, YRDC, CCDC120, PLCB4, DNAAF2, WDFY2, PGM2L1, HLA-G, USP7, SET, ADORA2A, BASP1, BCAS2, CFHR2, CCDC34, SIDT2, BID, ANKRD27, KCNAB2, MRPS18A, PDGFRB, MBOAT1, SYNM, ADORA3, BUD23, PABPC4, ELF4, CFAP70, SLC25A36, SRM, AMY1B, TAMALIN, MAGEH1, KATNB1, PSMB9, TARBP1, DLAT, MPRIP, TSC22D4, PNMA3, AGMAT, AP5B1, LMF2, MAF1, MDP1, SLC24A4, JADE3, POP4, CHRNE, MGLL, PCDHB14, PRKCE, ZNF512, KLHL2, METTL25, PDCL, STK10, NFKBIZ, SETX, SLC35F2, CENPE, ATXN2, MDH2, GFUS, PRR21, STRIP1, MED21, OTULINL, SPECC1, OXCT1, RFX4, ACAA1, TDRD6, SETD9, ANKRD55, LEAP2, SLC25A22, IMPACT, MZB1, RAP1GAP, HVCN1, KCTD5, AZI2, ZC3H18, HBE1, TRIM32, MYO1B, SPDYE8, DCLRE1A, COPA, RASAL1, SLC25A4, GPRC5C, FCRL2, MTFR2, LCNL1, PRKDC, STX1A, ICE1, ARGLU1, ZNF524, OMA1, GSDME, UBE2B, CTDSPL2, CD48, BCL9, CIB1, ACOX3, STAC3, ZWILCH, MAPK10, PAFAH1B2, F5, STUB1, FNBP4, COPRS, COG1, CSDE1, TMEM41A, ARHGAP9, BNIP3L, SCO1, ZNF410, ROR1, MAK, ALKBH2, PAK1IP1, ZNF577, GTPBP8, MYB, SH3BGRL3, CEP85, ARLN, RUFY3, VSIG10, STAG1, MTMR10, KCNE3, COX6C, HEMK1, RUFY1, PVR, SIAH3, CCDC86, CRYAA, PPP1R16A, NSUN6, KCNK6, NCK1, TJP2, NDUFA3, OLIG2, RNPC3, CD22, NHSL3, KREMEN1, POLB, FZD3, VAMP5, PCNX4, MINDY1, SLC12A9, IRS4, TKT, RPH3AL, CCNA2, ZNF282, CACNA1H, MPST, KLHL3, ZNF518A, SOS1, ERAL1, PPP1CC, WFS1, PRMT3, ATRN, ZNF358, RBP5, LMAN2, P2RX2, PTPRCAP, ENTPD1, OR2T11, MTMR2, STX10, FADD, SGF29, MAPK7, CDC23, RNF130, NOL8, PIP4K2B, CCL4L1, ENSA, TBC1D31, PNPLA7, WDR19, CCDC15, ZNF385D, TMEM168, MYCBP2, CRYGS, GALNT12, MTCH2, SESN2, C5orf47, NIPSNAP3A, ADGRB1, SYTL3, EXOC6, GNE, TRAF2, RMND5B, AKR1C4, RPL31, HELZ2, MRPL23, ZNRF2, THTPA, BTF3L4, FUCA1, ING1, PTOV1, ACSL5, ATP5F1C, ATAD2, MRPL45, SURF1, CXorf65, TBC1D12, GPR84, SHC1, EXTL2, SKA1, FOLR2, PXN, BAD, ENDOG, HS6ST1, ARAP2, ACP3, BACH2, TMEM167B, ALG6, S1PR1, DAZAP1, SMIM11, EXOC4, TOB1, PSMC6, C19orf33, ZNF708, NCOA3, VPS11, MNDA, CLEC11A, CARD11, RGS6, IL18R1, RAB33A, BAZ2B, UBE2L6, CREBBP, PGM3, GP1BA, ABHD5, ABCB4, RESF1, KIAA0408, FAU, HLA-DOA, BBS4, BCL11A, PLCB1, CD300C, TFE3, RBM47, BTF3, PRKAG2, RTF1, RPE, EDARADD, DUSP1, PIGW, SP140L, NRBP1, SERF2, C2orf69, TSC22D1, TMCC3, RPS21, FKBP11, NFE2L1, PLEK2, CCL3, IL7R, EPHX4, UTRN, OPN3, SHROOM2, PPP2R1A, BAG1, ZNF491, OAS3, SETMAR, TRAPPC6A, ARHGAP25, MZT2A, PPOX, CETN2, C1orf56, ACAA2, EEPD1, AGK, ZDHHC9, ZFP30, TRAPPC2L, TNK2, MZF1, BAG3, RPLP1, MDC1, FCRLA, LCP2, FFAR2, PID1, CSRNP1, SNAI3, SYNGR1, IDH3G, PEX26, ZNF256, MGAM, RUNDC3A, GTF2F1, ADSL, AGPAT1, KCTD6, POMGNT1, ARHGAP21, CSTF3, GSTZ1, COQ6, DNAJB6, FUCA2, SARS2, GPR3, SEPTIN1, LYRM1, ITPKA, PRKD3, BTN2A1, BRF1, SELENOO, SLC16A4, TUFM, USP14, ATP6AP2, GORASP2, ZFP42, GUSB, RASGRP3, C3orf62, NSG1, HLA-DQB1, GPAA1, WIPF1, ZC3H12A, GPD1L, MRPS9, QRSL1, PWP2, IGFLR1, EID3, HSD17B7, AMY2A, MOCS2, SLC10A7, CTSO, SCD, HCAR3, NAA60, TTC3, CERS6, TRDN, ZSCAN29, TLR8, GET3, SUPT4H1, NAPRT, ETS2, KDELR2, TLK1, PLAGL1, CDK9, ADGRE1, MARCO, BACC1, ARHGEF18, PPP1R9B, RAMP2, TBL1XR1, CRK, BEX1, PPP6R3, RCBTB1, TMEM230, SLC25A16, AFF1, NFATC1, SMARCA4, HOXB5, ZNF236, VWA1, DCAF4L1, STAM, TRIM37, SNRPF, TGM2, MYLIP, GLI4, SPOPL, BRD2, ACOT8, CCT4, CDC50A, TNFSF15, KCND3, UBE2D4, MAPKAPK2, TRIOBP, IFT80, HOXA9, EEIG2, PRKAA1, FHIP2B, LANCL1, FGA, ASTE1, CD24, APOBEC3G, LGMN, PIN1, P2RX7, CCNY, VPS16, IL13RA1, AOC1, ZNF181, CITED4, NUP98, ORMDL3, ZNF17, ME1, PPME1, SLC49A4, UPF3B, KIR3DL3, MICAL2, RHPN1, PEPD, TMEM88, TMIGD1, SMAD4, COG3, SEC24C, FAM131A, TMEM14A, MPV17L, AKT1S1, ZFYVE26, SARNP, CHD4, RAB6A, CD2AP, SRSF9, RPL37, CCDC146, RRM2B, ABHD14A, EML4, OPA3, COL17A1, PLEKHG1, UCHL5, PLCB2, GADD45B, RBBP6, AHSP, BNIP1, DNAJC28, PRLR, CCDC9B, SIGLEC10, MEA1, PRNP, PSMB5, SLC6A9, UPK3B, COL18A1, PCNX3, IRF6, UBE2E3, TEKT1, CDK2, PPP2R1B, PRSS8, TTPAL, ZNF552, YAE1, PPM1D, DCXR, MBNL3, DDX54, PRRT3, KAT7, USP37, RBPMS2, NUSAP1, TTC31, SRF, PVRIG, AFAP1L2, GZMH, FAM219A, SP110, MAP2K3, WDR45B, USP4, CCDC66, TESK1, POU5F1, REEP5, BIN3, SLA2, CRACDL, SLC4A1, EPS8L2, ITCH
Column: 41598_2025_4639_MOESM1_ESM.xlsx-Table_S2-Table_S2_Identification_of_differentially_expressed_genes_DEGs_between_malignant_lung_nodules_and_benign_lung_nodules_in_GSE108375_dataset

Genes (75): LAMP2, SERINC1, CX3CR1, TLK1, UTP18, ZMAT3, RNPC3, R3HDM2, MED14, HAND2, FXYD2, SARNP, HDAC4, SLC7A9, IL3RA, TMED1, ACKR1, INTS6, RPF2, DGKQ, ST7, IL7R, PLCB2, WFS1, ALG9, NOC4L, RCN2, RAB12, QTRT2, KIDINS220, MED27, GBP3, TGOLN2, GAR1, TAF6L, ZNF18, VPS4A, REEP5, SERGEF, M6PR, FBXL13, FGA, RAP1GAP, PDZD8, ACOX3, POLE4, GHRL, LIPA, GPR3, BAIAP2, CERS6, ZNF436, RAVER1, IL18R1, ALDH2, TRIM10, DOK2, ERMN, VMP1, LPCAT1, TOM1, BARD1, RIMOC1, SERPINE1, ASCC3, LUZP2, SRF, C1QL2, C8orf82, TINF2, BCL11A, TDRD6, NELFA, SRR, AHNAK
Column: 41598_2025_4639_MOESM1_ESM.xlsx-Table_S3-Table_S3_Genes_in_modules_of_Weighted_gene_co-expression_networks_WGCNA_between_clinical_phenotypes_and_transcriptomic_patterns

Genes (158): TTC39B, MAP3K10, UBE2V2, PTRHD1, GHDC, SPPL3, RNF111, PEPD, HEATR1, TOX4, PGLS, NSG1, SEC22C, GABARAPL2, PLAC8, FAM135A, PIGU, MYO1B, SDHAF4, ATP9A, NDN, PPM1K, DDX42, PRKAA1, TNFAIP3, UCN, DHX40, AGPAT1, MYO19, CAPN11, MTA2, IBTK, MOCS2, MRPL10, TP53INP2, ZNF337, LSAMP, ZNF675, C5orf15, SETD4, CITED4, PLXNA1, DHX36, KIR3DL3, OTP, PSEN2, SPPL2B, C19orf12, COL18A1, MAPRE1, SSBP4, ZBTB17, ZGPAT, NMT1, INTS9, GOT1, DYNLT2B, DEF8, TRAPPC6B, ANKMY1, ZNF444, LDLRAP1, FHIP2B, AP3D1, OAF, CHRNA10, TPST2, ANKS6, PLEKHA1, PI3, PPP1R13L, RAB3D, MAML2, MAP1LC3C, ANKRD26, CYP26A1, JADE3, LILRA6, EDEM2, DNPEP, SLAMF7, BACC1, TMEM80, PDIK1L, RBCK1, MPC2, PEDS1, YWHAQ, MAP7D1, TRAPPC6A, SLC7A6OS, TPMT, EIF3G, RELB, PMEPA1, BMAL1, RIN1, GIMAP7, ZAN, HYPK, MYLIP, UBE2G2, ZNF787, RPN1, ZMYND8, ZNF573, CD3D, SMURF1, TLR8, PTK2, ATP6V1E1, MTG2, STX16, ZNF785, RGS10, RCC2, FTSJ3, GALNT4, DYNLRB1, PON2, ANKRD27, CIDEC, GSR, CENPK, CLTC, TACR3, RECK, KLHL22, HAL, HARS1, DERL2, CYP2J2, DMRTB1, TRIOBP, IKBKE, TMEM167A, KCNH3, BNIP2, MTIF3, IARS1, ST6GALNAC2, GADD45B, TNFRSF12A, PLAAT1, HIRIP3, CTDSPL2, OPN3, HELZ2, ANKRD10, MDGA1, PDHB, PCSK4, DENND2D, PRKDC, SH2D3C, COA4, MTFR2, GPCPD1
Column: 41598_2025_4639_MOESM1_ESM.xlsx-Table_S3-Unnamed_1

Genes (124): INPP5K, PTPRN2, NICN1, TCTA, MRPL2, ZFX, MVB12B, VWA1, ZNF786, FOXC1, PCNX3, RNF31, ARL4A, CXCL6, SLC38A11, SESN2, CRAMP1, REXO1, VPS16, SIGLEC10, RPRD2, PRKCD, ZNF189, ELMO1, AFAP1L2, DOP1B, L3HYPDH, ITCH, TXNDC5, RMND5B, MCRIP2, DNASE1L1, COQ7, SRSF10, SAMD11, FBLN5, ZNF606, ZNHIT6, AGMAT, BCAS2, NDUFA10, SNX21, SLC30A5, H2AC18, MET, COG3, MRPS33, WDR12, TTC7B, TOE1, NFAT5, RAB6A, APOL3, PUS3, MUC6, SLC25A19, ANO6, PNOC, SLC4A1, UGCG, CEACAM4, KCNK6, TPK1, INO80B, HLA-DRB1, ATG12, PRKCI, SLC31A1, EID2B, MRPS17, CACNG6, SPECC1, CHMP4A, SLC35E1, PWP2, FKBP11, SLX1B, ZNF594, TUBG1, STUM, C9orf85, METTL17, ZNF341, SLC24A4, EFHD1, PCTP, TRIM62, XPNPEP1, GTF3C4, ZNF800, ACBD6, PCDH15, BLMH, PUM1, C1orf56, CFHR2, E2F5, SIM2, MPHOSPH6, WDR90, TMOD3, WDR54, ARHGAP19, METTL2A, EPS15L1, EPS8L2, WRAP53, CHRNE, ZNF30, PPIL2, MFAP3, SH2D1A, NDUFAF7, DLX1, NTAQ1, ARHGAP4, RPS6KB1, CDKN2B, WBP1, AFF1, ACTG1, ADGRE1, SASH3, IDS
Column: 41598_2025_4639_MOESM1_ESM.xlsx-Table_S3-Unnamed_2

Genes (987): GPBP1, MFAP1, PLCB1, DOCK7, SIAH3, PIP5K1C, UQCRC2, PCBD1, ZNF286A, PXMP2, HIRA, SCAND1, UPK3B, PPP1R14A, ZNF181, VPS41, SGF29, PLEKHM2, SEMA4F, RDH13, FCRL2, PRDM1, ALDOB, B4GALT2, CEACAM3, RGS6, SEH1L, POP4, MARCO, PRR5-ARHGAP8, DDX3Y, FAM193A, USP32, SETX, CXCL8, CLIP3, LMAN2L, POLR3F, HFE, IL1R1, ADORA2A, ATRN, DHRS7B, NRG1, SLC22A15, CD24, METTL5, TSHZ3, KCND3, CBFB, GON7, ATP6V1D, TMEM14B, AGTRAP, PTPA, TSC22D2, MED30, ABHD14A, USP9X, ASB2, BACH2, PHOSPHO2, CCDC167, BTG1, PCDHGA9, CACNA1H, PRDX6, FAM217B, SUOX, ATP5PF, SLC22A5, ACYP1, ASNS, SLC25A16, RIC3, PEAK3, ETS2, ZBTB44, MAPK7, LIMS3, CR1, NLRX1, GATA2, FPR2, CACNB4, AGO4, JAK2, ADK, MRPL23, MYL12B, BRD2, GBA2, TEK, CASTOR1, RPL39, COA1, EOGT, MDC1, LCNL1, PPT2, BNIPL, RNF167, RPS14, MAP2K3, CTRB2, GADD45A, PPP2CA, PARVB, SPIN1, SMIM11, GGTLC1, ANKRD55, KLHDC1, PLD2, SULF2, DAPP1, HPSE, XPA, CASP9, DEMA1, PRKAB2, SHKBP1, RNF126, FAU, SMIM19, CSTF3, PIN1, BCL9, IRF6, NEK3, NIPSNAP3A, CALR, CSNK1G1, GAB2, PSMB9, MYH9, ARAF, ARMC8, WDR44, COPA, CDK2, PIK3IP1, CDC50A, CCNB2, NETO2, IL13RA1, PYGM, TMEM14A, HEXIM1, CES4A, QPCT, RNF4, CEND1, TMEM230, BATF3, RTKN, PXN, IK, THOC5, MYCBP2, ERBIN, CHPF2, BPNT2, MDM2, LAMC3, CCDC47, SERF2, CRY2, AZIN2, PWWP2A, RHPN1, GDPD1, EIF4B, B4GALT7, CHST12, IGF2BP1, GLYR1, TOR1AIP1, SLC25A22, PCCB, FYB1, GLB1, CTSG, POLR2F, PECR, PPP1R1B, SYPL1, TNFSF12, SLC30A7, TMEM8B, S100A12, ZBTB43, SSH1, PPFIBP1, ZNF524, NAPRT, STAMBPL1, LAPTM4A, DARS2, SNRPC, PEDS1-UBE2V1, MAGEL2, MGAT4A, FGFR1OP2, PRPF40A, GRINA, RMDN3, CD7, ICAM2, MSI2, SRA1, ZNF518B, DOLK, CXCR4, EXOSC10, RUFY1, USP49, COG1, EIF5A, DMXL2, SCIMP, ALDH16A1, OLIG2, ZNF526, ZNF552, ST3GAL2, TMEM168, POU2F1, RRS1, SPSB1, KRTAP4-7, IGFBP3, SARAF, ATG16L2, TMPRSS11D, B3GALT2, TES, HEMK1, ZYG11B, ABCA9, FOXK1, UBE2D4, DUSP8, ZMYM6, TNFRSF13C, DECR1, DAAM2, CMTM8, H2AJ, SNX20, C19orf33, KLRG1, CLEC1A, PRNP, CDK5RAP2, PDLIM5, KCNG2, LIF, CAND1, C8orf76, JUN, DDX54, SRRM1, METTL26, NIPSNAP1, SLITRK1, MAB21L1, NSMCE3, PALMD, NDUFV2, ARID5A, ARSB, AHSP, SLC14A1, PRSS57, FIBP, PGLYRP4, RPS15, NCR3, COBLL1, BRPF1, RRP7A, AHI1, FAM107B, BANP, CPM, OLFM1, SMG6, PRUNE1, MBTD1, PLK3, SMAD2, LYN, SHROOM2, HLA-G, ERAP1, STUB1, PUM3, FAM89A, KIR2DL4, PDXK, PSG9, MZT2A, INSIG2, BRI3, TRAPPC2L, CRY1, SEPTIN1, NAGK, HOXB5, RPS15A, CLEC4A, SCGB1C1, HOXB2, NCOA3, BAG3, RAP1B, NAA38, MACROH2A1, GSTP1, CLEC2D, LAS1L, COL5A1, ZNF276, HENMT1, ATP7A, CDCA7, ERP27, COG5, MED26, EZH2, NF1, GNA14, RAB35, RPL12, ORMDL3, ADAM23, KDELR2, ZNF443, BCCIP, SDHB, BTK, ZNF654, RPS7, DERA, ABCC9, RAB18, PRRC2A, LMOD3, MAPK1, RPL26L1, PALB2, VPREB3, QRSL1, RTF1, ECD, SLC66A3, RETNLB, CMTR2, POLR1C, IGFBPL1, PSD, KLHL14, CNTNAP1, CD93, ARHGEF5, EEPD1, WDFY2, COIL, PIGW, PDS5B, PAK1IP1, CYBRD1, PAQR6, ZMYM2, PLEKHG1, HEXB, ERO1A, VPS54, RNF122, PRKACB, PRPF6, LDB1, ZNF160, COPS7B, ENDOG, POLE2, EPHX4, SUZ12, EFEMP2, FNBP4, HLCS, GUSB, ITPKA, FMNL2, RNLS, TEKT2, LASP1NB, SELENBP1, DGCR8, ANG, USP51, RUSF1, ANKRD40, EMC6, QTGAL, TSSK6, TENT5A, DAGLB, LYPLA2, UBAC2, CBX7, PGRMC1, CPSF1, DSC2, TTK, TSPAN18, TATDN3, EID2, TBKBP1, MRPL3, TLCD4, KLHL3, RP9, ASAP2, SOS2, CNPY3, LIMD2, GALNT12, CBLB, TESK1, USB1, TKT, AKT1S1, ANAPC16, HOXD3, EEIG2, ZMIZ1, SEMA4A, IL1B, ZNF613, ADPRS, HSP90B1, RASSF2, FUOM, SCML4, HPF1, MAU2, P3H1, COX5B, SLC27A1, CMC1, TBC1D31, WDR19, RPS16, ZNF3, C2orf69, NBPF3, TSN, SH3RF2, SSX2IP, AP5S1, RAB6B, PALLD, DNAJA2, LCOR, OAS3, ABHD15, LAT, SETDB1, UBE2Z, DUSP14, BEX5, MYO9A, PRC1, IRS4, CHMP2A, USP10, TRIM37, STRIP1, FBLN7, TSC22D4, HINT1, DAP, CNN3, SULT1A1, SDHAF1, AP1G2, ZIK1, PTPN6, PFKL, CFAP70, CRISP2, APPL1, TNS3, PCYT1A, PAQR3, TOB1, TBC1D12, TBL1XR1, LPCAT4, GPBP1L1, LRRC25, KLF10, MICAL2, PRMT5, ENSA, ADAM2, ALPK1, PPM1B, CRYAA, TMEM232, PEX11A, VPS45, CAPRIN2, PSMC6, MAK, ARL14EP, GTF2B, VPS29, MYG1, CREB5, DCTN6, SEMA6B, STK4, ACSL1, IDH3A, PCGF3, AP2A1, MTCH2, PACS1, FUCA2, TOMM40L, ZC3H4, PACS2, SLC46A2, ZNF708, RING1, LATS2, SPOPL, IDH3G, ADAMTS1, YIPF6, TK1, PTPRCAP, PPP1R9B, INPP5D, IER2, F8A1, C6orf163, QPCTL, CD300C, VILL, C5orf47, SLC39A14, PORCN, KIAA1586, SEC22B, ENDOD1, ZCCHC24, TUFM, TLE1, LILRA3, RCAN2, MTMR2, WDR1, SORBS2, ABHD5, SLC45A3, ZNF138, SKI, FPGS, PSMA1, ARPP19, RPS21, ARHGEF1, BNIP1, ZNF782, PRF1, NCOA6, SLC2A11, TRAFD1, NUCKS1, SARS2, ARFGEF2, IRF5, MRPL49, GGH, PIGN, DRC9, MEA1, CDC14C, ERCC3, HEATR3, CD58, CASS4, SCRN2, F5, SH3GLB1, CD79B, TTC13, NDUFA8, RBP7, C5orf22, TKFC, LITAF, HS6ST1, SPTBN2, DRAP1, MRPS24, RORC, ZBTB3, SBF1, NFE2L1, NSUN6, MEOX1, ELF4, ZNF580, GRB2, CD82, SNRPA, SNW1, RHBDL2, ATP5MC1, MBNL3, ZDHHC9, STX2, MTHFS, CCDC102A, ETV2, UNC50, OR2T6, BCL6, MTR, EHD2, LACTB, BMS1, COPE, NDUFB10, MAGEH1, CRYL1, ABTB2, HLA-DMB, COX6C, PKN2, GLI4, PRMT3, MMP23B, COA6, SLFN11, DAAM1, KIF27, TRIB1, SMARCA4, AXIN2, MAP7, FRAT1, FBXO43, PTPN1, RBM5, SPA17, NFATC1, SSH2, TMEM273, VPS51, SUSD1, AEBP1, TRIM13, RDH10, RBMXL1, SLC16A4, SOFU1, EMSY, FBXL15, FAM117B, KSR2, ZNF512, TMEM51, WRN, UBE2E1, SHC1, PPFIBP2, ITGB2, AP2A2, DNAJB6, PKLR, RESF1, SRCIN1, SLC68A1, AP1S2, NUDT16, STK11, TOP2B, RBPMS2, HEMK2, PMM1, RASGRP3, ZBED11, RUNDC3A, ATP5PD, LRP6, EXOSC4, ARL6IP1, MAB21L4, ZNF248, SHB, SCRT1, METTL15, PYGL, C18orf21, DDX50, NUP98, PLEK2, AURKAIP1, DCAF5, PPFIA3, TENT4B, FZD3, LRATD2, PIP4P1, ATP5MC3, RPL34, RHOG, CREBL2, DCUN1D1, SP140L, B3GALT6, ATG2B, COPRS, FYRD1, CSGALNACT1, PSMD7, TFAP4, FRG1, CASP8, ADGRB1, PAFAH1B2, SYN2, HINFP, CNTNAP5, ITGB1, ATP5MJ, GALK1, TLR4, FCN1, CELF1, POPDC2, MCL1, YRDC, RIMS3, KIAA0040, CD163, LRRC56, TMTC4, SLC11A1, TBC1D9B, GIMAP4, RCN3, PHLPP1, DNAH1, VPS18, RBP5, ERICH1, ZNF394, TXNDC15, WT1, TMEM114, MRPS18A, GSK3B, H3-3A, FAM168B, ING1, CHST1, STAM, DOCK8, RUNX3, SMS, ERVW-1, TRMT2B, CHML, LYRM1, UCHL5, HERC5, NFKBIZ, PMPCA, DNM3, ZNF256, NFE2L3, SLC35C1, PLEKHB2, ATAD2, GOLGA5, FCRL5, STAMBP, CD84, LEPROTL1, XXYLT1, CPEB3, PPP1R16B, RNF8, MOSPD2, UBQLNL, MAGEA9B, LRRC61, RHOQ, KCNJ10, NPHP4, OXCT1, UNC13D, CLIP2, ZNF80, RBM15B, PCSK7, CHCHD10, RNFT1, ZBTB33, CANT1, ERCC6L2, H2AC21, ZNF511, FBXO31, NPEPL1, PAFAH2, DNAJA4, BRICD5, LGALS9B, PAICS, PRRT3, FBXO21, ABCG1, CMTM2, TYK2, USP22, GART, DIS3L2, NSUN5, EID1, ZNF180, MAP3K7, COQ6, UBE2K, VAMP1, CDC7, FBXO15, COX4I1, OGFOD1, ME2, WDR35, GATA1, CLEC9A, CDC14A, PDE6B, GPR84, ARHGAP21, SP110, KCTD5, PATJ, SH2D2A, PRMT7, SCAMP2, RPS6KC1, MBD6, ALKBH2, SLC25A4, ROBO3, DNAJC27, ZFP42, TNIK, SERTAD3, ZNF236, PIGC, FAM220A, RFX3, REXO2, CAMKMT, ATP2B1, STN1, ZFP30, SOAT2, TMEM44, CPT1A, CBR3, ME1, RBIS, CDA, STMN2, KRCC1, TBCE, MAST2, ASCL2, CATSPER1, SMPD2, WASHC4, PIP4K2B, SNRK, AMY2A, AOC1, BAD, RUVBL1, RNPS1, BAZ2A, NCAPD3, HECA, BABAM2, NCKAP5L, OPLAH, NIPSNAP2, CCDC88A, CNTRL, SAE1, ADCK5, CRYGB, ANKHD1, RNASET2, RNF150, TIMM10, NXNL1, PRKCQ, ZBTB47, ZNF197, UTRN, XAGE1B, MRPS22, PDPK1, XRN1, GNPAT, GRN, EIF4ENIF1, HABP4, ACAD8, PLGLB1, DOK3, MRTFA, ASTN2, RPL35A, ZNF420, GCFC2, XPR1, STK10, ORAI1, FCRLA, RIGI, VSIG10, DNAJC4, KATNAL1, SLC3A2, POGLUT1, PSME3IP1, DCHS1, GLUL, AMMECR1L, REPS2, ZC3H10, APEX2, TMED2, TWF1, PABPC4, BTF3, RHBDD2, LGALS9C, CMKLR1, RPL32, PPP2R1B, UBA2, ZNF792, INF2, PSMA4, SASS6, ADSS1, CCDC15, ANPEP, STIM1, GAL3ST4, OTULINL, ODF2L, B3GALNT2, CALHM2, CPT1B, NUSAP1, API5, LY96, CHURC1, UTP15, N4BP2L1, SAFB2, MBLAC2, FCGR2A
Column: 41598_2025_4639_MOESM1_ESM.xlsx-Table_S3-Unnamed_3

Paper: PMC12218290 (part 1 of 2)
